Paper: PMC8117106
Gene lists read by software from the paper's tables and supplementary files (Rummagene). Names were converted to human gene symbols, whatever the organism studied; row order is not kept.

Column: fgene-12-675498.nxml--Competitor_mRNA
Caption: in glioma research are increasing fast using computational or experimental methods (Wu and Qian, **2**)  Representative circRNA-mediated ceRNETs in gliomaTPX2?CPA4MEF2DCDR1CDK4 and AURKANRASIL17RDERBB4MAP3K2NEK2mTORSP1DDAH1 and CBX3FZD7ITCHNOTCH1ZIC5ITGB8AKT1IGF2BP3CCND2WEE1KIF2AHNF1βFOXP1FOXP2RAB3DSOX6SLC10A7MTSS1HMGB1TGIF2KPNA2CXCR2FABP5SIRT1BATF3NOVA2SOX13ZIC4HOXB7MUC15MAT2AMDM4ROS1SOX10SUSD2PIWIL1PIK3CA
Genes (44): AKT1, BATF3, CCND2, CPA4, CXCR2, ERBB4, FABP5, FOXP1, FOXP2, FZD7, HMGB1, HOXB7, IGF2BP3, IL17RD, ITCH, ITGB8, KIF2A, KPNA2, MAP3K2, MAT2A, MDM4, MEF2D, MTSS1, MUC15, NEK2, NOTCH1, NOVA2, NRAS, PIK3CA, PIWIL1, RAB3D, ROS1, SIRT1, SLC10A7, SOX10, SOX13, SOX6, SP1, SUSD2, TGIF2, TPX2, WEE1, ZIC4, ZIC5
